Gene lists read by software from the paper's tables and supplementary files (Rummagene). Names were converted to human gene symbols, whatever the organism studied; row order is not kept.

Genes (5): MAP3K11, MAP3K3, MAP3K6, MAP4K2, RAF1
Column: oncotarget-07-59441.nxml--Gene
Caption: effects on CRC cells, we performed gene expression profiling of KRAS wt and KRAS G1**3**  Genes differentially up-regulated in KRAS-mutated cells in the presence of rTIMP-1 (5 μg/mL) as compared to KRAS-wild-type bearing cellsRAF1MAP3K11MAP3K3MAP3K6MAP4K2

Paper: PMC5312323
